Gene lists read by software from the paper's tables and supplementary files (Rummagene). Names were converted to human gene symbols, whatever the organism studied; row order is not kept.

Genes (5): COL7A1, ELAVL1, MYC, PARP1, PLK1
Column: main.pdf-5-Unnamed_3

Paper: PMC10326264
